Paper: PMC12214536
Gene lists read by software from the paper's tables and supplementary files (Rummagene). Names were converted to human gene symbols, whatever the organism studied; row order is not kept.

Column: 41467_2025_60991_MOESM7_ESM.xlsx-Planilha1-Unnamed_1
Genes (17): CAMK1G CDC7 CSNK1E CSNK1G2 CSNK2A2 GSK3A MAP2K2 MAP2K3 MAPK1 MAPK11 MAPK13 MTOR PAK3 PRKAA1 PRKCA RPS6KB2 STK25
